Gene lists read by software from the paper's tables and supplementary files (Rummagene). Names were converted to human gene symbols, whatever the organism studied; row order is not kept.

Genes (31): ADCK1 CD226 CGNL1 CLSTN2 ENTREP2 FBLN1 FIGN GALNT16 GAS7 KLF6 KYNU LCA5 LHFPL3 NCKAP5 NFYC PDE6C PGCKA1 PGM1 PLSCR4 PTPRG RBFOX1 RIMS2 RIMS3 RTRAF SEMA3C SETD4 SLC8A1 SSBP3 TBX3 TRAPPC9 VPS8
Column: srep15786.nxml--Gene
Caption: same p-value in the extreme tail of theoretical distribution failed to achieve 106 permutations (**Table 1**)  Empirical and theoretical distribution of the associated markers (p-value ≤1 × 10−5) of Vvs. PK, Pvs.VK and Kvs.VPMajorallele–VPS8NFYCCGNL1PDE6CSEMA3CFIGNPACRG,PACRG–AS1RIMS2C4orf19TBX3LOC643201NFYC,MIR30C1RIMS3LINC00351RBFOX1SLC8A1LHFPL3PTPRGNCKAP5LCA5C14orf166PGM1SETD4RAB37,CD300LFHSD52GAS7CASC18CLSTN2KYNULOC101929380KLF6CD226ADCK1GALNT16SSBP3FBLN1TRAPPC9FAM189A1ZNF808,ZNF701PLSCR4

Paper: PMC4625161
